Paper: PMC11503488
Source: Rummagene, which extracts columns of genes from supplementary tables. Genes are given as human symbols even where the study used another organism, and not in the table's order.

Column: oc4c00616_si_001.pdf-10-C
Genes (10): BBS9, C12orf57, C3, C4A, C5, C6, C7, C9, NUCLEOLIN, PLAC8

Column: oc4c00616_si_001.pdf-10-D
Genes (11): BBS9, C12orf57, C3, C4A, C5, C6, C7, C9, NUCLEOLIN, PLAC8, SUPT20H
